Gene lists read by software from the paper's tables and supplementary files (Rummagene). Names were converted to human gene symbols, whatever the organism studied; row order is not kept.

Genes (1028): AAMDC ABCA5 ABCA6 ABHD6 ABI2 ACKR1 ACKR3 ACOT1 ACSS1 ACTR1B ACVR2A ADAM33 ADCY2 ADD3 ADGRA2 ADNP2 ADRB2 AEBP1 AFF1 AGO4 AHNAK AHNAK2 AHR AIF1L AJUBA AKAP13 ALAD ALDH3A1 ALDOC ALG13 AMPD2 ANGPTL5 ANK2 ANKH ANKIB1 ANKRD10 ANKRD33B ANKRD50 ANO1 ANO6 ANP32A AP1B1 AP2B1 APBB2 APC APCDD1 APOC4 APOE APOOL APPBP2 AQP9 ARFIP1 ARHGAP19 ARHGAP26 ARHGEF10 ARHGEF26 ARHGEF28 ARHGEF7 ARID1A ARID1B ARL4D ARL6IP6 ARMC10 ARPC4-TTLL3 ARRDC2 AS3MT ASH1L ASPA ATF7 ATG12 ATL2 ATP2B1 ATP2B4 ATP6AP1 ATRN ATXN1 ATXN7 AXIN2 BAIAP2L1 BAP1 BBS1 BBS2 BCAP29 BCL11A BCL2L13 BCL9 BGN BHLHE41 BICRAL BMPR2 BRD10 BRD3 BRF2 BRI3 BRWD3 BTBD16 BTBD7 BTC BTG1 BTN3A1 C11orf68 C14orf132 C1QTNF9B C1RL C1orf21 C21orf91 C2orf68 C8orf44-SGK3 CA12 CA13 CAB39L CABLES1 CACNA1H CACNB1 CAMK2G CAPN11 CASC3 CAT CAV1 CAV2 CAVIN1 CBFA2T2 CBR4 CBX5 CBX7 CC2D1B CCDC14 CCDC50 CCDC80 CCN5 CCND1 CCND3 CCNY CD109 CD1A CD248 CD4 CD59 CD63 CDC42BPA CDC42EP3 CDC42EP4 CDCA7L CDHR1 CDK2 CDK6 CDON CDR2 CELF1 CELF2 CENPB CEP104 CEP112 CEP126 CFAP44 CFD CHD3 CHP2 CHSY1 CIC CIMIP2B CIRBP CKB CLDN23 CLDN8 CLEC2A CLOCK CLSTN1 CMTM4 CNGA1 CNIH4 CNPPD1 COBL COG5 COL12A1 COL17A1 COL18A1 COL1A1 COL1A2 COL5A1 COL6A1 COL6A3 COMMD2 COQ7 COQ8A COX15 COX19 COX7A1 CPNE3 CPXM2 CRBN CREB1 CREBBP CREBL2 CREBZF CRIM1 CRIP1 CRTAP CRTC3 CRY2 CSF1R CSTPP1 CTBP2 CTDSP1 CTDSP2 CTDSPL CTNND1 CTPS2 CTSF CTSK CUL4B CUTA CXADR CXCL12 CXCL14 CYB561A3 CYB5B CYB5R3 CYBC1 CYBRD1 CYP26B1 CYP39A1 CYP3A5 CYP4B1 CYP4F12 DAAM1 DAP DCAF16 DCAF4 DCAKD DCP1A DCT DDAH1 DDHD2 DDX11 DDX17 DDX39B DDX5 DDX51 DEF8 DENND11 DENND4B DHX15 DIP2A DIP2C DIS3L DKK2 DKK3 DLG2 DMD DMTN DNAJC24 DNAJC27 DNM1 DNMBP DPYSL2 DPYSL3 DSE DST DSTYK DUSP1 DVL1 ECM2 EDEM2 EDIL3 EEF2 EEF2K EFNA3 EFNA5 EFNB3 EGFR EHD2 EID1 EIF1AX ELK4 ELMO2 ELN EMX2 EP400 EPB41L2 EPB41L4B EPHB6 EPM2AIP1 EPN2 EPPK1 ERBB4 ESPN ESYT2 ETFBKMT ETNK1 ETV5 ETV7 EVI5 EXPH5 F2R F3 FAM107A FAM107B FAM117A FAM13A FAM156A FAM221A FAM3C FAM91A1 FANCF FAR1 FAT2 FBLN1 FBLN5 FBXL16 FBXL3 FBXO11 FBXO31 FBXO32 FBXO44 FBXW2 FBXW7 FCER1A FCGBP FGFR3 FGGY FHIP1B FHL3 FIBIN FIZ1 FKBP5 FKBP9 FLII FLRT3 FMOD FN1 FNDC3A FOS FOXN3 FOXO1 FOXQ1 FPGT FRMD4A FSTL1 FTO FUT8 FXR1 FXYD6-FXYD2 G3BP2 GAB2 GAL3ST4 GALT GAS1 GAS2L1 GAS6 GATA3 GATM GCC1 GDPD2 GEMIN4 GFRA1 GGA2 GLCCI1 GLG1 GLI3 GLT8D2 GMNN GNAL GNPTAB GNS GOPC GPC1 GPR155 GPRC5C GSR GSTM3 H1-10 H6PD HACD3 HDAC7 HECTD4 HELZ HERPUD2 HGSNAT HIP1 HIVEP2 HIVEP3 HLA-DRB1 HLF HMGB1 HMGN3 HNRNPD HNRNPDL HNRNPF HNRNPUL1 HOPX HPGDS HS1BP3 HSD11B1 HSPA1L HSPA2 HSPB3 HSPG2 ID3 ID4 IGF1R IGFBP5 IGIP IGSF8 IKZF2 IL11RA IL16 IL17RE IL18 IL20RA INO80B INPP5A INPP5B INSIG2 INSR INSYN2A IRAK4 IRF2BP2 ISLR ITGAV ITIH5 ITM2C ITPKB ITPR2 ITPRIPL2 JADE2 JAG1 JAK1 JAM3 JDP2 JRK JRKL JUND KANK1 KCTD12 KDF1 KDM3B KDM5A KIAA0040 KIT KLF13 KLF2 KLF4 KLF5 KLF6 KLF9 KLHDC10 KLHL24 KLHL42 KLHL8 KLK1 KMT2A KPNA4 KREMEN2 KRI1 KRT15 KRT31 KRT77 LAMA3 LAMA5 LAMB1 LAMB2 LAMB4 LAMC1 LAMTOR4 LANCL1 LARS1 LBH LCE5A LDAF1 LDB1 LENG9 LFNG LGI3 LGR4 LIF LIMA1 LIMD1 LOX LPP LRIG1 LRP4 LRPPRC LRRFIP2 LSP1 LSS LST1 LTBP4 LUC7L2 LY6K LY75-CD302 LYNX1 LYPD6B LYSMD4 MAF MAFB MAGED1 MAGEH1 MAMDC2 MAN2A2 MAP1B MAP3K14 MAPKBP1 MAPRE3 MAPT MBD4 MBNL2 MCC MCF2L MDM4 MECP2 MEF2A MEGF6 MET METTL8 MFAP4 MFSD8 MIA MICOS10-NBL1 MITF MKLN1 MLH3 MMP2 MMP28 MPHOSPH8 MPRIP MRFAP1L1 MRPL30 MSL1 MT1X MTMR10 MTMR9 MTR MXD4 MXRA5 MXRA7 MXRA8 MYADM MYH14 MYH3 NAB1 NBPF10 NCOR2 NDE1 NDFIP1 NDFIP2 NEK11 NENF NEO1 NEUROD2 NF1 NFAT5 NFATC3 NFIB NFIC NFIX NID1 NIPAL1 NIPAL3 NLRP1 NME3 NNMT NPHP3 NPY1R NR2C2 NR3C1 NRBP2 NRM NRN1 NT5E NUB1 NUP43 NVL ODF2 OLFM2 OLFML1 OLFML3 OPA3 OPTN ORAI1 ORAI3 OSBPL6 OSBPL8 OTUD1 PAG1 PAK2 PAMR1 PAN3 PATJ PCARE PCDH7 PCGF5 PCM1 PCYOX1 PDE4DIP PDGFC PDGFRA PDGFRB PDGFRL PDP2 PDZD2 PER1 PER3 PGAP1 PHC2 PHC3 PHF10 PHF20L1 PHF3 PHIP PHYHD1 PHYHIP PHYKPL PIK3C2G PIK3IP1 PIK3R1 PIP4K2B PISD PJA2 PJVK PKD1 PLD1 PLEC PLEKHA1 PLEKHG5 PLLP PLPP1 PLPP3 PLXNA2 PLXNA3 PM20D2 PMEPA1 PMP22 PNRC1 POFUT2 POGK POGZ POSTN POU3F1 PPARA PPFIBP1 PPFIBP2 PPM1A PPM1M PPOX PPP1R12A PPP1R16A PPP2R3A PPP2R5A PPP2R5C PPP2R5E PRELP PREPL PRKAB2 PRKCB PRMT2 PRODH PRRC2B PSAPL1 PSCA PSD3 PTAR1 PTER PTGDS PTK2B PTP4A2 PTPN14 PTPN21 PTPN6 PTPRU PUM1 PUM2 PURA QKI QRICH1 QSOX2 QTRT2 R3HDM2 RAB11FIP3 RAB11FIP4 RAB3GAP2 RABEP1 RAD54L2 RAI14 RASAL2 RAVER1 RBBP4 RBBP7 RBBP9 RBL2 RBM26 RBM33 RBM4 RBM41 RBMX RBPJ RCN3 REEP3 RELL1 RERE RETREG2 RFX2 RGL1 RGMB RHEBL1 RHOB RHOBTB3 RHOC RHOT1 RIF1 RIN1 RIPK1 RMDN1 RNASE4 RNASEH2C RNF141 RNF24 RNF4 RNPS1 ROR2 RORA RORC RPL10 RPL12 RPL13 RPL15 RPL18 RPL3 RPL30 RPL36A RPL7 RPL8 RPL9 RPLP1 RPLP2 RPRD1A RPS10-NUDT3 RPS11 RPS20 RPS3A RPS4X RRP1B RRP7A RSBN1L RTCA RTL10 RTN4 RUFY3 RUNDC1 RXRA S100A3 SAP30L SAPCD1 SAV1 SBF2 SBNO1 SCAF11 SCAP SCARA3 SCARA5 SCARB1 SCARB2 SCEL SDC2 SDC4 SELENOI SELENOP SENP6 SEPTIN10 SERP1 SERPINA12 SERPINH1 SETD2 SETX SFXN3 SGCE SGMS1 SGPL1 SGPP1 SH3GLB1 SH3RF2 SH3YL1 SKAP2 SKI SLA SLC12A2 SLC12A7 SLC16A5 SLC18A2 SLC22A5 SLC25A29 SLC25A36 SLC26A2 SLC27A1 SLC29A1 SLC2A4RG SLC35B2 SLC35D1 SLC35F6 SLC38A1 SLC47A1 SLC48A1 SLC66A3 SLC68A1 SLC6A6 SLC8A1 SLCO2A1 SLCO3A1 SMAD1 SMAD2 SMAD4 SMAD5 SMARCD1 SMC5 SMG1 SMIM14 SMO SNRK SNRNP70 SNRPN SNTB2 SNX1 SNX18 SNX24 SOD3 SORBS1 SORBS3 SOS2 SOX4 SOX6 SP3 SPARC SPARCL1 SPATA13 SPATA18 SPATA7 SPATS2 SPICE1 SPON1 SPON2 SPOP SPOUT1 SPRY1 SPSB1 SPTBN1 SREBF2 SRGAP2 SRPK2 SRRM2 SSPN ST7L STAM2 STAR STK17B STMN2 SUDS3 SUMO3 SUN1 SUZ12 SYNCRIP SYNE1 SYT8 TACC2 TAF3 TASOR TBC1D4 TBC1D5 TBL1XR1 TCEAL1 TCF12 TCF3 TCF4 TCF7L2 TCTN2 TFDP2 TGFBI TGFBR3 TGIF1 TGOLN2 THAP12 THOC2 THSD4 THTPA THUMPD1 TIA1 TIMP3 TLE4 TLE5 TLN1 TM7SF3 TM9SF3 TMEM168 TMEM184C TMEM237 TMEM245 TMEM35B TMEM43 TMEM67 TMSB15B TMSB4X TNFRSF19 TNFRSF25 TNFSF12 TNNT1 TNNT2 TNRC6A TNRC6B TNS1 TNS4 TOM1L2 TOP6BL TP53I11 TPSB2 TRAK1 TRAK2 TRAPPC12 TRAPPC6A TRIM35 TRIM4 TRIM47 TRIM56 TRIM65 TRMT13 TSHZ1 TSPAN7 TTC21B TTC38 TTC5 TUB TULP3 TULP4 TUT4 TYSND1 UBE3A UBN2 UBR2 UBR4 UBTD2 URGCP USF3 USP12 USP31 USP40 USP47 USP54 USPL1 UTRN VAMP4 VAPA VGLL3 VIM VPS13B VPS13C VPS36 VWA5A WBP2 WEE1 WFS1 WLS WNK1 WNT2 WNT7B XG XPC XRN1 XYLT1 YAP1 ZBTB1 ZBTB16 ZBTB33 ZBTB38 ZBTB4 ZBTB44 ZC3H4 ZC3H7B ZCCHC14 ZCCHC24 ZDHHC3 ZDHHC7 ZDHHC9 ZFP30 ZFP36L1 ZFYVE21 ZNF12 ZNF14 ZNF140 ZNF160 ZNF211 ZNF260 ZNF273 ZNF274 ZNF276 ZNF281 ZNF292 ZNF3 ZNF302 ZNF32 ZNF320 ZNF331 ZNF347 ZNF358 ZNF395 ZNF415 ZNF493 ZNF519 ZNF528 ZNF544 ZNF549 ZNF573 ZNF587 ZNF599 ZNF609 ZNF621 ZNF626 ZNF652 ZNF677 ZNF691 ZNF704 ZNF706 ZNF765 ZNF766 ZNF83 ZNF862 ZNF880 ZNF91 ZXDB ZXDC ZYG11B
Column: srep22745-s3.xls-d-Unnamed_3
Caption: Supplementary dataset 2

Genes (1500): AAMDC ABCA5 ABCA6 ABCC4 ABHD2 ABHD6 ABI2 ABI3BP ABLIM1 ACKR1 ACKR3 ACOT1 ACSS1 ACTR1B ACVR2A ADAM33 ADCY2 ADD3 ADGRA2 ADGRD1 ADGRG6 ADH1B ADNP ADNP2 ADRB2 AEBP1 AFF1 AGO4 AGR3 AHNAK AHNAK2 AHR AIF1L AJM1 AJUBA AK4 AK8 AKAP13 ALAD ALDH3A1 ALDOC ALG13 AMPD2 ANGPTL1 ANGPTL5 ANK2 ANK3 ANKFN1 ANKH ANKIB1 ANKRD10 ANKRD12 ANKRD33B ANKRD36 ANKRD36B ANKRD50 ANO1 ANO6 ANO9 ANP32A ANTXR1 ANXA8 AP1B1 AP2B1 APBB2 APC APCDD1 APOC4 APOD APOE APOOL APPBP2 AQP9 ARB2A ARFIP1 ARHGAP12 ARHGAP19 ARHGAP26 ARHGEF10 ARHGEF12 ARHGEF26 ARHGEF28 ARHGEF7 ARID1A ARID1B ARL4D ARL6IP5 ARL6IP6 ARMC10 ARMCX1 ARPC4-TTLL3 ARRDC2 AS3MT ASH1L ASPA ATE1 ATF7 ATF7IP ATG12 ATG7 ATL2 ATP13A5 ATP2B1 ATP2B4 ATP6AP1 ATRN ATXN1 ATXN7 AVL9 AXIN2 BACH1 BAG1 BAIAP2L1 BANF1 BAP1 BARD1 BBOX1 BBS1 BBS2 BCAP29 BCAS3 BCL11A BCL11B BCL2 BCL2L13 BCL2L2 BCL6 BCL9 BCO1 BEX5 BGN BHLHE41 BICRAL BLCAP BMPR2 BOC BRAF BRD10 BRD3 BRF2 BRI3 BRWD3 BTBD16 BTBD7 BTC BTG1 BTN3A1 C10orf67 C11orf52 C11orf68 C14orf132 C1QTNF9B C1RL C1orf21 C21orf91 C2orf68 C3 C3orf52 C5orf46 C8orf44-SGK3 CA12 CA13 CA2 CAB39L CABLES1 CACNA1H CACNB1 CACNB4 CADM1 CAMK2G CAPN11 CASC3 CAT CAV1 CAV2 CAVIN1 CBFA2T2 CBR4 CBX5 CBX6 CBX7 CC2D1B CCDC127 CCDC14 CCDC30 CCDC50 CCDC57 CCDC80 CCL13 CCL27 CCN5 CCND1 CCND3 CCNY CD109 CD1A CD207 CD248 CD276 CD4 CD44 CD59 CD63 CDC42BPA CDC42EP3 CDC42EP4 CDCA7L CDH1 CDH4 CDHR1 CDK2 CDK6 CDON CDR2 CELF1 CELF2 CENPB CEP104 CEP112 CEP126 CERS6 CES1 CFAP300 CFAP44 CFAP57 CFD CFH CHD3 CHD9 CHP2 CHSY1 CIART CIC CIMIP2B CIRBP CKB CLDN1 CLDN23 CLDN8 CLEC2A CLEC3B CLOCK CLSTN1 CLU CMTM4 CNGA1 CNIH1 CNIH4 CNPPD1 CNPY4 CNTN1 CNTROB COBL COG5 COL12A1 COL14A1 COL17A1 COL18A1 COL1A1 COL1A2 COL21A1 COL27A1 COL3A1 COL5A1 COL5A3 COL6A1 COL6A2 COL6A3 COLEC12 COMMD2 COQ7 COQ8A COX15 COX19 COX7A1 CPNE3 CPQ CPSF6 CPXM2 CRABP1 CRBN CREB1 CREB5 CREBBP CREBL2 CREBZF CRIM1 CRIP1 CRIP2 CROCC CRTAP CRTC3 CRY2 CSF1R CSTPP1 CTBP2 CTDSP1 CTDSP2 CTDSPL CTNNB1 CTNND1 CTPS2 CTSF CTSK CUL4B CUTA CXADR CXCL12 CXCL14 CYB561A3 CYB5B CYB5R3 CYBC1 CYBRD1 CYP26B1 CYP2J2 CYP39A1 CYP3A5 CYP4B1 CYP4F12 DAAM1 DAP DCAF16 DCAF4 DCAKD DCBLD2 DCN DCP1A DCT DCUN1D1 DDAH1 DDHD2 DDX11 DDX17 DDX39B DDX5 DDX51 DEF8 DEFA6 DENND11 DENND4B DENND4C DHX15 DIAPH3 DIP2A DIP2C DIRAS2 DIRAS3 DIS3L DKK2 DKK3 DLG2 DLG5 DMD DMTN DNAJB2 DNAJB4 DNAJC24 DNAJC27 DNM1 DNMBP DOCK1 DOP1A DPT DPYSL2 DPYSL3 DSC3 DSE DST DSTYK DUSP1 DVL1 ECM2 ECT2L EDEM2 EDIL3 EEF2 EEF2K EFNA3 EFNA5 EFNB3 EGFR EHD2 EHF EID1 EIF1AX EIF3F EIF4EBP3 ELK4 ELMO2 ELMOD2 ELN ELOVL6 EMC1 EMP1 EMX2 EP400 EPB41L2 EPB41L4B EPHB6 EPM2AIP1 EPN2 EPPK1 ERBB4 ERBIN ERP44 ESPN ESYT2 ETFBKMT ETNK1 ETV3 ETV5 ETV7 EVI5 EVL EXOC6B EXOSC6 EXPH5 EXT1 F10 F13A1 F2R F2RL1 F3 FAM107A FAM107B FAM117A FAM120B FAM13A FAM153A FAM156A FAM221A FAM234B FAM3C FAM76A FAM91A1 FANCC FANCF FAR1 FAT2 FBL FBLN1 FBLN5 FBXL16 FBXL3 FBXO11 FBXO31 FBXO32 FBXO44 FBXW2 FBXW7 FCER1A FCGBP FCGRT FGFBP2 FGFR2 FGFR3 FGGY FGL2 FHIP1B FHL1 FHL3 FIBIN FILIP1L FIZ1 FKBP5 FKBP9 FLII FLNB FLRT3 FMO1 FMOD FN1 FNDC3A FNIP2 FOS FOXJ2 FOXN3 FOXO1 FOXQ1 FPGT FRMD4A FSTL1 FTO FUBP1 FUBP3 FUT8 FXR1 FXYD6-FXYD2 FZD6 G3BP2 GAB2 GAL3ST4 GALK2 GALT GAN GAS1 GAS2L1 GAS6 GATA3 GATAD2A GATM GCC1 GDPD2 GEMIN4 GFRA1 GGA2 GJB4 GLCCI1 GLG1 GLI3 GLMP GLT8D2 GMNN GNAL GNB4 GNG12 GNPTAB GNS GOPC GPATCH8 GPC1 GPC2 GPM6B GPR155 GPRC5C GRIP1 GSK3B GSPT1 GSR GSTA3 GSTM1 GSTM2 GSTM3 GSTM5 GSTT1 GTF2IRD1 GTF3C1 GUK1 H1-10 H2BC12 H6PD HACD3 HAUS7 HBA2 HBB HDAC7 HECTD4 HELZ HERC3 HERPUD2 HEXIM2 HGSNAT HIF1AN HIP1 HIVEP2 HIVEP3 HLA-DQB2 HLA-DRB1 HLA-DRB5 HLF HMGB1 HMGN3 HNRNPD HNRNPDL HNRNPF HNRNPU HNRNPUL1 HNRNPUL2 HOOK2 HOPX HPF1 HPGDS HRH1 HS1BP3 HSD11B1 HSD17B13 HSPA1L HSPA2 HSPB3 HSPG2 HTT ID3 ID4 IDS IFFO2 IFT122 IFT27 IGF1R IGFBP5 IGFL2 IGIP IGSF8 IKZF2 IL11RA IL16 IL17RE IL18 IL1R2 IL1RAP IL20RA IL33 IL34 IL37 IL7 IMMP2L INO80B INPP5A INPP5B INSIG2 INSR INSYN2A INTU IRAK4 IRF2BP2 IRS2 IRX3 ISLR ITGA2 ITGAV ITGB4 ITIH5 ITM2A ITM2C ITPKB ITPR2 ITPRIPL2 JADE2 JAG1 JAG2 JAK1 JAK2 JAM3 JAZF1 JDP2 JRK JRKL JUND KANK1 KANSL1 KCNJ13 KCTD12 KCTD18 KCTD20 KDF1 KDM3B KDM5A KHNYN KIAA0040 KIAA1143 KIAA1671 KIF13A KIT KLF11 KLF13 KLF2 KLF4 KLF5 KLF6 KLF8 KLF9 KLHDC10 KLHL24 KLHL42 KLHL8 KLK1 KLRF2 KMT2A KPNA4 KPNA5 KREMEN1 KREMEN2 KRI1 KRT15 KRT2 KRT31 KRT77 KRTDAP LAMA3 LAMA5 LAMB1 LAMB2 LAMB4 LAMC1 LAMC2 LAMTOR4 LANCL1 LARS1 LASP1 LATS1 LBH LCE5A LCORL LDAF1 LDB1 LDLRAD3 LENG9 LFNG LGALS1 LGI3 LGR4 LIF LIMA1 LIMD1 LMCD1 LMNA LNPK LONRF1 LOX LPP LRIG1 LRIG3 LRP4 LRPPRC LRRC8C LRRFIP2 LSP1 LSS LST1 LTBP4 LUC7L2 LY6K LY75-CD302 LY86 LYNX1 LYPD6B LYSMD4 LYST MACF1 MAF MAFB MAGED1 MAGED2 MAGEH1 MAGI1 MAMDC2 MAML2 MAML3 MAN1A1 MAN2A1 MAN2A2 MAP1B MAP3K14 MAP4K3 MAPKBP1 MAPRE3 MAPT MARCHF6 MAT1A MBD4 MBNL1 MBNL2 MCC MCF2L MDM4 MDN1 MECP2 MED13L MEF2A MEGF6 MEGF9 MET METTL8 MFAP4 MFSD2A MFSD8 MGME1 MIA MICAL2 MICOS10-NBL1 MIER1 MIGA1 MINDY2 MIPEP MITF MKLN1 MLH3 MLXIP MMP14 MMP19 MMP2 MMP28 MON2 MOSPD2 MPHOSPH8 MPRIP MRC2 MRFAP1L1 MRNIP MRPL19 MRPL30 MSL1 MSMB MT1G MT1H MT1X MT4 MTMR10 MTMR9 MTR MTSS2 MTURN MXD4 MXRA5 MXRA7 MXRA8 MYADM MYCL MYEOV MYH14 MYH3 MYO9A N4BP2L2 NAA50 NAALADL2 NAB1 NAF1 NBPF10 NBPF9 NCOA4 NCOR2 NDE1 NDFIP1 NDFIP2 NEBL NEK11 NENF NEO1 NEURL1B NEUROD2 NF1 NFAT5 NFATC3 NFE2L2 NFIA NFIB NFIC NFIX NID1 NINJ1 NINJ2 NIPAL1 NIPAL3 NISCH NLRP1 NME3 NNMT NOP53 NOTCH3 NPHP3 NPTN NPY1R NR1D1 NR1I3 NR2C2 NR3C1 NRBP2 NRM NRN1 NSMAF NT5E NTM NTRK2 NUAK1 NUB1 NUBP2 NUCKS1 NUMA1 NUP43 NVL ODF2 OGA OGFRL1 OLFM2 OLFML1 OLFML2A OLFML3 OMD OPA3 OPTN ORAI1 ORAI3 OSBPL6 OSBPL8 OTUD1 OTULIN OXR1 P4HTM PABIR1 PAG1 PAK2 PALM2AKAP2 PALMD PAMR1 PAN3 PARD3 PATJ PCARE PCBD2 PCDH7 PCGF5 PCM1 PCSK2 PCYOX1 PDCD4 PDE4D PDE4DIP PDGFC PDGFRA PDGFRB PDGFRL PDK1 PDP2 PDZD2 PER1 PER3 PGAP1 PHC2 PHC3 PHF10 PHF20L1 PHF3 PHIP PHLDB1 PHYHD1 PHYHIP PHYKPL PIAS1 PIK3C2G PIK3C3 PIK3IP1 PIK3R1 PIP4K2B PISD PJA2 PJVK PKD1 PLA2R1 PLAAT4 PLAC1 PLAGL1 PLD1 PLEC PLEKHA1 PLEKHA5 PLEKHG5 PLGRKT PLLP PLPP1 PLPP3 PLXNA2 PLXNA3 PM20D2 PMEPA1 PMP22 PNRC1 POFUT2 POGK POGZ POSTN POU2F3 POU3F1 PPARA PPFIBP1 PPFIBP2 PPHLN1 PPM1A PPM1M PPOX PPP1R12A PPP1R13L PPP1R14C PPP1R16A PPP2R3A PPP2R5A PPP2R5C PPP2R5E PPP3CA PRELP PREPL PRKAB2 PRKCB PRKD3 PRMT2 PRODH PRRC2B PSAPL1 PSCA PSD3 PSMD14 PTAR1 PTBP2 PTER PTGDS PTGR3 PTK2B PTN PTP4A2 PTPN13 PTPN14 PTPN21 PTPN3 PTPN6 PTPRD PTPRS PTPRU PUM1 PUM2 PURA QKI QRICH1 QSOX2 QTRT2 R3HDM2 RAB11FIP3 RAB11FIP4 RAB12 RAB3GAP2 RAB40C RABEP1 RABGAP1L RAD23A RAD51B RAD54L2 RAI14 RAP1GDS1 RASAL2 RAVER1 RB1CC1 RBBP4 RBBP7 RBBP9 RBFOX2 RBL2 RBM26 RBM33 RBM4 RBM41 RBMX RBPJ RCAN3 RCL1 RCN3 REEP3 RELL1 REPS1 RERE RETREG1 RETREG2 RFX2 RGL1 RGMB RGS12 RHEBL1 RHOB RHOBTB3 RHOC RHOT1 RIF1 RIN1 RIPK1 RMDN1 RNASE4 RNASEH2C RNF141 RNF24 RNF4 RNPS1 ROBO1 ROR2 RORA RORC RPL10 RPL12 RPL13 RPL15 RPL18 RPL3 RPL30 RPL36A RPL7 RPL8 RPL9 RPLP1 RPLP2 RPRD1A RPS10-NUDT3 RPS11 RPS20 RPS23 RPS3A RPS4X RRAS RRP1B RRP7A RSBN1L RTCA RTL10 RTN4 RUFY3 RUNDC1 RXRA RYBP S100A3 S100A4 SAP30L SAPCD1 SAV1 SBF2 SBNO1 SCAF11 SCAP SCARA3 SCARA5 SCARB1 SCARB2 SCEL SDC2 SDC4 SDCCAG8 SECISBP2 SELENOI SELENOM SELENOP SELENOW SENP6 SEPTIN10 SERP1 SERPINA12 SERPINB6 SERPINB7 SERPINF1 SERPINH1 SETD2 SETD5 SETX SFRP2 SFXN3 SGCA SGCE SGMS1 SGPL1 SGPP1 SH3BP2 SH3D19 SH3GLB1 SH3KBP1 SH3RF2 SH3YL1 SIK1 SIK3 SKAP2 SKI SKIC3 SLA SLAIN2 SLC12A2 SLC12A7 SLC16A5 SLC18A2 SLC20A2 SLC22A5 SLC25A29 SLC25A36 SLC26A2 SLC27A1 SLC27A3 SLC29A1 SLC2A4RG SLC35B2 SLC35D1 SLC35F6 SLC38A1 SLC47A1 SLC48A1 SLC66A3 SLC68A1 SLC6A6 SLC8A1 SLC9C1 SLCO2A1 SLCO3A1 SLITRK6 SMAD1 SMAD2 SMAD3 SMAD4 SMAD5 SMARCD1 SMC5 SMCHD1 SMG1 SMIM14 SMO SMU1 SMURF2 SNCG SNRK SNRNP70 SNRPN SNTB2 SNX1 SNX13 SNX18 SNX24 SOD3 SORBS1 SORBS3 SOS2 SOX4 SOX5 SOX6 SP3 SPAG1 SPARC SPARCL1 SPATA13 SPATA18 SPATA7 SPATS2 SPICE1 SPON1 SPON2 SPOP SPOUT1 SPRY1 SPSB1 SPTBN1 SPTBN2 SREBF2 SRGAP2 SRGAP2B SRGAP3 SRPK2 SRRM2 SRSF11 SSPN ST6GAL1 ST6GALNAC2 ST7L STAM2 STAR STARD13 STK17B STK38 STMN2 STXBP5 SUDS3 SUMO3 SUN1 SUZ12 SVIL SYNCRIP SYNE1 SYNE2 SYNGR1 SYT8 TAC1 TACC1 TACC2 TAF15 TAF3 TANC1 TARBP1 TASOR TBATA TBC1D14 TBC1D4 TBC1D5 TBL1X TBL1XR1 TCEAL1 TCF12 TCF20 TCF3 TCF4 TCF7L2 TCTN2 TEF TENT5A TFAP2A TFDP2 TGFBI TGFBR2 TGFBR3 TGIF1 TGOLN2 THAP12 THOC2 THSD4 THTPA THUMPD1 TIA1 TIAL1 TIMP1 TIMP2 TIMP3 TINCR TLE4 TLE5 TLN1 TM7SF3 TM9SF3 TMEM109 TMEM116 TMEM144 TMEM168 TMEM183A TMEM184C TMEM237 TMEM245 TMEM35B TMEM39A TMEM43 TMEM45A TMEM67 TMSB15B TMSB4X TMTC3 TNFAIP3 TNFRSF19 TNFRSF25 TNFSF12 TNKS TNNC1 TNNT1 TNNT2 TNRC6A TNRC6B TNS1 TNS4 TOB2 TOM1L2 TOP6BL TP53I11 TP63 TPD52L1 TPPP TPSB2 TRA2A TRAK1 TRAK2 TRAPPC12 TRAPPC6A TRIM29 TRIM35 TRIM4 TRIM47 TRIM56 TRIM65 TRIM8 TRMT13 TSC22D1 TSC22D3 TSHZ1 TSKU TSNARE1 TSPAN7 TSPAN8 TSPYL2 TTC21B TTC3 TTC38 TTC5 TUB TUBA1A TULP3 TULP4 TUT4 TXNIP TYSND1 UBE3A UBN2 UBR2 UBR4 UBTD2 UGT3A2 URGCP URI1 USF3 USP12 USP31 USP40 USP47 USP54 USPL1 UST UTRN VAMP4 VAPA VAV3 VCAN VGLL3 VIM VPS13B VPS13C VPS26B VPS36 VSIG10 VWA5A WBP2 WDFY2 WDR33 WEE1 WFS1 WLS WNK1 WNT2 WNT7B XG XPC XRN1 XYLT1 YAP1 YBX3 ZBTB1 ZBTB16 ZBTB20 ZBTB33 ZBTB38 ZBTB4 ZBTB44 ZBTB7B ZC3H4 ZC3H7B ZCCHC14 ZCCHC24 ZDHHC3 ZDHHC7 ZDHHC9 ZFP30 ZFP36L1 ZFP36L2 ZFTRAF1 ZFYVE21 ZKSCAN1 ZMYM2 ZNF12 ZNF14 ZNF140 ZNF141 ZNF160 ZNF211 ZNF260 ZNF273 ZNF274 ZNF276 ZNF280D ZNF281 ZNF292 ZNF3 ZNF302 ZNF32 ZNF320 ZNF331 ZNF33A ZNF33B ZNF347 ZNF358 ZNF395 ZNF415 ZNF43 ZNF439 ZNF461 ZNF486 ZNF487 ZNF493 ZNF519 ZNF528 ZNF544 ZNF549 ZNF566 ZNF573 ZNF587 ZNF599 ZNF609 ZNF621 ZNF626 ZNF652 ZNF66 ZNF677 ZNF691 ZNF703 ZNF704 ZNF706 ZNF718 ZNF750 ZNF765 ZNF766 ZNF83 ZNF862 ZNF875 ZNF880 ZNF91 ZRANB2 ZSCAN18 ZXDB ZXDC ZYG11B ZZZ3
Column: srep22745-s3.xls-d-Unnamed_4
Caption: Supplementary dataset 2

Genes (1320): A2ML1 AAMP AASS ABCA12 ABCC1 ABCD3 ABCF1 ABHD17B ABHD17C ABHD5 ABI1 ABITRAM ABLIM1 ACAA2 ACAD8 ACAD9 ACADM ACAT2 ACOX1 ACP1 ACP5 ACP7 ACSL1 ACTR1A ACTR2 ADA2 ADAM23 ADAMDEC1 ADAP1 ADAP2 AEN AFAP1L2 AFDN AFF4 AGPAT5 AHCY AIF1 AIG1 AKIRIN2 AKR1B10 AKR1C2 AKT1S1 AKTIP ALDH1A1 ALDH1A3 ALDH5A1 ALDH7A1 ALG8 ALOX5AP ALOXE3 AMMECR1 AMPD3 ANGPTL4 ANK3 ANKRD22 ANKRD54 ANO10 ANO8 ANP32B ANXA3 ANXA9 AP2S1 AP4B1 APIP APOBEC3A APOL1 APOL2 APOL4 APOL6 ARAP2 ARF4 ARG2 ARID1A ARL11 ARL5A ARL8B ARLN ARPC4 ARRDC1 ASAP3 ASL ASPRV1 ATG2A ATG5 ATG9B ATOSA ATOX1 ATP10B ATP12A ATP13A3 ATP1B1 ATP2C1 ATP5F1A ATP5MC2 ATP5MF-PTCD1 ATP5MK ATP5PB ATP5PF ATP5PO ATP6V0C ATP6V1A ATP6V1C2 ATP6V1D ATP6V1E1 ATP6V1F BBIP1 BBLN BCL10 BCL2L1 BDH1 BDNF BLMH BMAL2 BMPR1B BNIP1 BNIP3L BORCS6 BRCC3 BRD7 BRIX1 BSDC1 BTBD3 BTD BTF3 BTF3L4 BUD31 BZW1 BZW2 C14orf119 C15orf62 C17orf67 C1orf116 C1orf54 C3orf70 C6orf132 C6orf62 C7orf57 CACYBP CALM3 CALML3 CAMK2D CAMP CAMTA1 CANX CAP1 CAPN1 CAPZA1 CARD18 CARD6 CARHSP1 CASP10 CASP7 CASP8 CBFB CBLL1 CBX2 CCDC142 CCDC186 CCDC43 CCDC51 CCDC69 CCDC85C CCDC9 CCDC9B CCL20 CCL8 CCNC CCNF CCNG2 CCNH CCT3 CD24 CD274 CD2AP CD36 CD68 CD83 CDC123 CDC37 CDC42SE1 CDC45 CDC50B CDH26 CDH3 CDK1 CDK7 CDKN3 CEACAM5 CEACAM6 CEBPG CENPN CENPO CERS3 CES2 CFAP45 CFLAR CHAC1 CHCHD1 CHI3L1 CHI3L2 CHMP1B CHORDC1 CHRNA9 CIAO1 CIAPIN1 CITED2 CITED4 CKAP4 CLCA2 CLCN3 CLDN12 CLDN7 CLEC2D CLEC7A CLINT1 CLK1 CLN8 CMKLR2 CNDP2 CNEP1R1 CNFN CNGB1 CNIH4 CNN3 CNNM4 CNOT11 CNST COA4 COA6 COG6 COMMD7 COPA COPB1 COPB2 COPS2 COPS5 COTL1 COX20 COX4I1 COX6C COXFA4L3 CPEB4 CPT1C CRABP2 CRCT1 CREBZF CREG1 CRISP3 CROT CSK CSNK1A1 CSNK2B CSRNP1 CSTA CTNS CTSA CTSB CTSC CTSD CTSL CUL2 CWH43 CXCL1 CXCL11 CXCL13 CXCL8 CXCR2 CYB5A CYB5R2 CYB5R4 CYP27C1 CYP2E1 CYP4F2 CYP4F22 CYP4F8 DAGLB DAPP1 DBI DCAF13 DCTN5 DCTN6 DCUN1D3 DDOST DDX21 DDX3X DDX52 DDX54 DERL1 DHCR7 DHRS1 DHRS7 DHRS9 DIO2 DLG3 DNAJA1 DNAJB1 DNAJB11 DNAJB6 DNAJC5 DNASE1L2 DNASE1L3 DNPEP DNTTIP2 DOCK8 DOCK9 DOP1B DPCD DSC1 DSC2 DSG3 DTX3L DUOX1 DUOXA1 DUOXA2 DUSP14 DUSP18 DUSP2 DUSP3 DUSP5 DYNLT1 DYNLT3 DYRK4 EBNA1BP2 ECHDC1 EDEM1 EEF1B2 EFCAB14 EGLN3 EGR1 EGR3 EHD1 EHF EI24 EIF2B1 EIF3I EIF3J EIF4A1 EIF4A3 EIF4E EIF4G2 EIF4G3 EIF5 EIF6 ELF3 ELF5 ELL2 ELMOD2 ELOC ELP5 EMB ENKUR ENO1 ENY2 EPB41L3 EPB41L5 EPHX3 EPN3 EPRS1 EPS8L1 ERBB3 ERCC1 EREG ERO1A ERV3-1 ESPL1 ESRP2 ESYT3 ETFDH EVL EXOC3 EYA2 FABP5 FAM110C FAM135A FAM162A FAM32A FAM43A FAM43B FAXDC2 FBXO45 FBXW11 FCGR2A FCGR3A FCHO2 FCHSD1 FDFT1 FDPS FEM1C FFAR2 FGFBP1 FIRRM FKBP15 FKBP2 FKBP3 FKBP9 FKBPL FLG FLVCR2 FMO2 FNBP1 FOSL1 FOSL2 FOXRED2 FRMD8 FRMPD1 FTSJ1 FUNDC2 FURIN FUS FXN FXYD5 G6PD GABPA GABRA4 GALE GART GAS7 GBA1 GBA2 GBP2 GBP6 GCH1 GDA GDPD3 GEMIN6 GGCX GGH GJB2 GJB6 GK GLB1L3 GLUL GM2A GNG5 GNL2 GNL3 GNPNAT1 GOLGA4 GOLGA7B GON7 GORASP2 GOT2 GPAT4 GPATCH4 GPCPD1 GPLD1 GPR107 GPR137B GPR15LG GPR68 GPSM1 GPT2 GPX2 GPX3 GRAMD1C GRHL1 GRHL3 GRPEL2 GSTA4 GSTM4 GSTP1 GSTZ1 GTF2H1 GTF3C6 GTPBP2 GYG1 GYS1 H1-0 H1-1 H2AC6 H2AJ H2AX H2BC11 H2BC18 H2BC5 H4C16 HADHB HAL HAPSTR1 HAS3 HAX1 HCAR2 HCAR3 HCCS HDAC2 HDDC2 HEPHL1 HERC4 HERC6 HIF1A HILPDA HIP1R HK2 HMGCR HMGCS1 HMGN5 HMMR HMOX1 HMOX2 HNRNPA3 HNRNPF HNRNPH2 HNRNPL HPGD HPS5 HPSE HR HSD17B2 HSD17B4 HSP90B1 HSPA4L HSPA5 HSPA8 HSPA9 HSPBP1 HSPD1 HTR3A HUS1 HYAL4 HYLS1 HYPK ID1 IDO1 IER2 IER5 IFFO2 IFI16 IFI27 IFI44 IFI44L IFI6 IFIH1 IFIT3 IFITM10 IFRD1 IL13RA1 IL19 IL1R2 IL1RN IL22RA2 IL34 IL36G IL36R IL36RN IL4R ILRUN IMMT INA INTS13 IPPK IRAK1 IRF2BPL IRF7 ISG15 ITGAE ITGAM ITPKC ITPRID1 IVL JMJD7 JMJD7-PLA2G4B JMY JPT1 JUNB KATNA1 KATNB1 KBTBD2 KCNJ15 KCNK6 KCTD11 KCTD4 KCTD5 KCTD9 KIAA0513 KIAA0753 KIAA0930 KIF13B KIF1B KIF20B KLB KLHL18 KLK10 KLK11 KLK13 KLK5 KLK6 KLK7 KLK8 KLK9 KNOP1 KNSTRN KPNA4 KRABD5 KRT23 KRT6B KRT6C KRT7 KRT73 KRT79 KRTDAP LAIR2 LAMTOR2 LAMTOR5 LAP3 LARP1 LARP7 LAS1L LCE1B LCE3E LCN2 LDHA LEPR LGALS8 LGMN LIPH LITAF LMNB2 LMO7 LPAR6 LPCAT2 LPXN LRATD1 LRG1 LRP10 LRR1 LRRC20 LRRC59 LRRC61 LRRC8A LRRC8B LSG1 LSM12 LSM5 LTB4R LTF LYPD5 LYPLA1 LYRM1 LYSET LYSMD3 MANF MANSC1 MAP2K3 MAP3K8 MAPK13 MAPK6 MAPKAPK3 MARCHF5 MARCHF7 MASTL MATR3 MB21D2 MCFD2 MCL1 MCTS1 MCUR1 MDH1 ME1 MECOM MED18 MED31 MED9 MEMO1 METAP1 METTL2B METTL8 MFHAS1 MFN1 MFSD11 MFSD2B MFSD6 MID1 MIEN1 MIER1 MINPP1 MKKS MMP12 MNMIP1 MOB4 MORF4L2 MOSPD1 MPHOSPH10 MPHOSPH6 MPRIP MPZL2 MROH6 MRPL13 MRPL17 MRPL22 MRPL32 MRPL36 MRPL42 MRPL52 MRPS11 MRPS15 MRPS22 MRPS33 MRPS35 MRPS7 MRRF MRS2 MSH3 MSL3 MTCH2 MTF1 MTHFD2 MTO1 MUCL1 MX1 MX2 MXD1 MYH9 MYL12B MYL5 MYZAP MZT2B NAA38 NAA50 NABP1 NACA NADSYN1 NAGK NAMPT NAPA NASP NAV3 NCBP1 NCCRP1 NCF2 NCOA4 NDC80 NDP NDRG4 NDUFA1 NDUFA6 NDUFAF2 NDUFAF5 NDUFB3 NDUFC2-KCTD14 NDUFS6 NES NFE2 NHP2 NIFK NIP7 NIPA2 NLRX1 NOD2 NOLC1 NOP16 NOP56 NPAP1 NPEPPS NPR2 NR2F6 NRBF2 NRIP1 NSG1 NT5C3A NTHL1 NUDT4 NUDT5 NUP88 OAS2 OAS3 OASL OCLN ODR4 OLFM1 ORC4 OSBPL1A OSER1 OTUB1 OTUB2 OVOL1 OXCT1 P2RY11 P4HB PACC1 PADI1 PAEP PAQR7 PARP12 PARP9 PCDH1 PCID2 PCMT1 PCMTD2 PCNX3 PCYT1A PDCL PDGFA PDIA3 PDIA4 PDZD11 PEX13 PEX2 PEX3 PGAM2 PGAP2 PGK1 PGLYRP4 PHACTR4 PHETA1 PI4K2A PIGV PIK3R2 PIR PITHD1 PITPNB PLA2G2F PLA2G3 PLA2G4D PLA2G4E PLAT PLAUR PLCD1 PLCD3 PLCG1 PLCG2 PLD2 PLEKHA2 PLEKHB2 PLGRKT PLIN5 PLPP5 PLS3 PML PMM2 PMVK PNP PNPLA1 PNPLA8 PNPO PNRC2 POF1B POLB POLR1B POLR1H POLR3B POLR3G PON2 PPARD PPDPF PPIF PPP1CB PPP1R12C PPP2CA PPP2R1B PPP2R2C PPP6C PPP6R1 PPT2 PRDM1 PRDX5 PRELID3B PREPL PRICKLE4 PRKCH PROM2 PRORP PRP4K PRPF40A PRR14L PRR9 PRSS22 PRSS27 PRSS8 PSG2 PSG7 PSMA1 PSMA4 PSMA5 PSMA6 PSMB10 PSMB2 PSMB5 PSMB7 PSMC2 PSMC5 PSMC6 PSMD1 PSMD13 PSMD2 PSMD3 PSMD8 PSME3IP1 PTAFR PTCD3 PTGER3 PTP4A1 PTPN2 PTPN22 PTPRB PTPRE PUSL1 PYCARD PYGL QPCT QSOX1 R3HCC1L RAB10 RAB11A RAB1A RAB24 RAB27B RAB31 RAB35 RABGEF1 RABIF RABL3 RAD23B RASA4 RASAL1 RASSF1 RASSF5 RBBP6 RBM25 RBM39 RBM47 RBM8A RCBTB2 RDH11 RDH12 REEP4 RGS1 RGS2 RHCG RHEX RHOA RINT1 RND1 RND3 RNF11 RNF111 RNF139 RNF149 RNF222 RNF31 RPE RPF1 RPIA RPL10 RPL23A RPL27 RPL27A RPL36 RPL36AL RPLP0 RPN1 RPS15A RPS19 RPS5 RPS6KA4 RPTN RSAD2 RSU1 RTCB S100A16 S100A2 S100A7A S100A9 SACK1A SAMD9 SBDS SBNO2 SCAMP1 SCD SCFD1 SCNN1A SCNN1D SCO2 SDF2 SDHAF2 SDHAF3 SDR16C5 SDR9C7 SEC14L1 SEC23B SECISBP2L SELENOF SELENOS SELENOT SERPINA1 SERPINA3 SERPINA9 SERPINB13 SERPINB2 SERPINB3 SERPINB4 SERPINB6 SERPINB8 SERPINB9 SERTAD1 SESN2 SETD3 SF3B3 SF3B5 SFN SGK1 SGK2 SGSM3 SH2D4A SH3BGRL2 SH3BGRL3 SH3KBP1 SHC1 SHC4 SHOC1 SHPK SIRAL1 SKA2 SLA SLC16A1 SLC16A6 SLC23A2 SLC24A3 SLC25A12 SLC25A17 SLC25A44 SLC25A5 SLC26A9 SLC27A4 SLC28A3 SLC30A6 SLC31A1 SLC35B1 SLC37A2 SLC38A1 SLC39A11 SLC39A2 SLC39A7 SLC3A2 SLC41A1 SLC4A11 SLC5A1 SLC61A1 SLC6A14 SLC71A2 SLC7A11 SLC7A5 SLURP1 SMAP1 SMARCAD1 SMDT1 SMIM12 SMIM5 SMOX SMPD1 SMPD3 SNRPD3 SNRPF SNU13 SNX13 SNX20 SNX24 SNX9 SOD2 SORT1 SOWAHC SOX11 SOX7 SP1 SPA17 SPATA6L SPCS1 SPHK1 SPINK5 SPINK6 SPNS2 SPP1 SPPL2B SPRR2A SPRR2B SPRR2G SPRR4 SPRTN SPSB3 SPTBN5 SPTLC2 SPTLC3 SPTSSB SPTY2D1 SRP19 SRP54 SRP68 SRPK1 SRPRB SRSF7 SRXN1 SS18 SSBP1 SSNA1 SSR1 SSU72 ST6GALNAC1 STAM2 STAT1 STAT3 STAU2 STEAP1B STEAP3 STEAP4 STMP1 STN1 STPG1 STS STT3B STX3 STX5 STXBP6 STYXL1 SUCO SUGT1 SUSD6 SWI5 SYK SYNCRIP TAF15 TAGLN3 TANGO6 TANK TARS1 TBXAS1 TC2N TCEAL9 TDP2 TEX2 TFG TGFA TGFBR1 TGM1 TGM3 THAP9 THEM5 THEM6 TIAM1 TIMCC TIMM13 TIMM17A TIMM50 TIMM8A TINF2 TJP1 TJP2 TLE3 TM4SF1 TM7SF2 TM9SF1 TMA7 TMBIM6 TMC5 TMED5 TMEM125 TMEM126A TMEM154 TMEM165 TMEM167A TMEM171 TMEM185B TMEM33 TMEM41A TMEM45A TMEM50A TMEM51 TMEM60 TMEM65 TMEM79 TMEM86A TMOD3 TMPRSS11D TMPRSS13 TNFAIP2 TNFAIP8 TNFSF10 TNPO1 TOLLIP TOM1L1 TOMM34 TOMM5 TOX4 TPBG TPD52L1 TPD52L2 TPI1 TPM3 TPMT TPST2 TPT1 TPX2 TRA2B TRAF3IP2 TRAM1 TRAPPC2L TRAPPC3 TREM1 TREX2 TRIM13 TRIM16 TRIM21 TRIM22 TRIM38 TRIM69 TRMT112 TRPT1 TRPV3 TRUB1 TSC22D2 TSFM TSN TSPAN17 TSPO TST TTC1 TTC39A TTC39B TTC9 TUBB2A TUBB6 TUBG1 TUG1 TUT7 TWF1 TXN TXNDC17 TXNDC5 TXNL1 TXNL4B TXNRD1 TYMP TYRO3 UACA UBAP1 UBB UBC UBE2D3 UBE2E1 UBE2G1 UBE2G2 UBE2H UBE2J2 UBE2K UBE2L3 UBE2L6 UBE2M UBE2N UBL3 UBL5 UBR4 UCHL3 UGCG UGP2 UGT1A8 UMPS UNC93A UPP1 USP18 USP2 USP38 USP8 UTP3 UTP4 UXS1 VAPA VCF2 VCP VDAC1 VDAC2 VDAC3 VEGFA VN1R2 VPS26A VRK2 VSIG10L VSNL1 VTI1A VWA3A VWF WAC WARS1 WASL WDR20 WDR26 WDR45 WDR53 WDR55 WFDC12 WHR1 WNT5A WTAP WWC1 WWTR1 XAF1 XDH XPO7 YIF1B YKT6 YWHAZ ZBTB8B ZC3H13 ZCCHC17 ZCCHC9 ZDHHC21 ZDHHC6 ZFAND6 ZFP36 ZNF133 ZNF185 ZNF24 ZNF426 ZNF473 ZNF561 ZNF589 ZNF607 ZNF662 ZNF770 ZNF800 ZNF813 ZSCAN31 ZWILCH
Column: srep22745-s3.xls-e-Unnamed_3
Caption: Supplementary dataset 2

Paper: PMC4792137 (part 3 of 7)
